Paper: PMC6225848
Source: Rummagene, which extracts columns of genes from supplementary tables. Genes are given as human symbols even where the study used another organism, and not in the table's order.

Column: ott-11-7827.nxml--Protein_binding
Caption: of cancer. The mechanism of HOXD-AS1 in different kinds of cancers was summarized in **Table 4**  Summary of HOXD-AS1 with their potential targets, pathways, and related microRNAs/WDR5SOX4pRB/MMP-9RUNX3E2F8FZD4P57
Genes (5): E2F8, FZD4, RUNX3, SOX4, WDR5
